Gene lists read by software from the paper's tables and supplementary files (Rummagene). Names were converted to human gene symbols, whatever the organism studied; row order is not kept.

Genes (31): STEAP3, PCBP2, SLC3A2, CP, CYBB, MAP1LC3B, ATG7, SLC40A1, SLC39A14, MAP1LC3B2, NCOA4, GCLM, VDAC2, HMOX1, TFRC, TP53, GCLC, SLC7A11, SLC11A2, ACSL3, ACSL5, LPCAT3, SLC39A8, ACSL1, SAT2, ACSL6, PCBP1, FTL, TF, FTH1, PRNP
Column: JCMM-25-6618-s001.docx-0-Ferroptosis_Gene
Caption: were screened out for the methylation status associated with OS of HCC patients (Figure **S1**)  Supplementary Material  Click here for additional data file

Genes (27): SPP1, PRNP, SMOX, SHMT1, SAA4, NCF2, ANG, ADH4, IL27, ITGAV, ALDH6A1, CYBA, ETV4, SERPINA7, RB1, CTNNB1, TKT, AKR1B10, PLPP2, PNMA1, FMO3, CTSC, SAA1, LPA, SLC22A7, CPS1, SLC1A5
Column: JCMM-25-6618-s001.docx-0-Ferroptosis_Defining_Genes
Caption: were screened out for the methylation status associated with OS of HCC patients (Figure **S1**)  Supplementary Material  Click here for additional data file

Genes (15): PCBP2, SLC1A5, SMOX, MAP4K2, ACSL6, ADH4, SPP1, PRNP, ATG5, SAT1, SLC7A11, TP53, FMO3, HMOX1, GCLM
Column: JCMM-25-6618-s001.docx-1-Gene
Caption: were screened out for the methylation status associated with OS of HCC patients (Figure **S1**)  Supplementary Material  Click here for additional data file

Paper: PMC8278110
